Paper: PMC10930391
Source: Rummagene, which extracts columns of genes from supplementary tables. Genes are given as human symbols even where the study used another organism, and not in the table's order.

Column: cancers-16-01011.nxml-Table_1-Unnamed_0
Genes (14): MYL4, MANF, H1-3, FUS, ITGA4, KIF4A, H1-0, VAT1, EXOC4, MAPRE2, TF, ITGB1, NDRG3, RAB8B
